Paper: PMC11142279 (part 5 of 6)
Gene lists read by software from the paper's tables and supplementary files (Rummagene). Names were converted to human gene symbols, whatever the organism studied; row order is not kept.

Column: media-7.xlsx-WM_Control_vs_Severe-Gene_name
Genes (1027): AARS1, ABCA2, ABCA3, ABHD12, ABR, ACADVL, ACAP3, ACOT7, ACSL3, ACTB, ACTG1, ACTN4, ACTR1A, ACTR2, ADAM11, ADAP1, ADD1, ADGRB2, AGAP3, AGT, AHCYL1, AK5, AKAP11, AKAP8L, ALDOC, ALKBH5, AMPH, ANXA6, AP1M1, AP2A2, AP2M1, AP2S1, APBA2, APBB1, APC2, APLP1, APLP2, APMAP, APOD, APOE, APOL2, APP, AQP4, ARF1, ARF3, ARF5, ARHGDIA, ARHGDIG, ARHGEF7, ARHGEF9, ARL2, ARL6IP1, ARL6IP5, ARL8B, ARNT2, ARPC4, ARPP19, ASPNAT, ATF4, ATL1, ATP1A1, ATP1A3, ATP1B1, ATP2A2, ATP2B1, ATP2B2, ATP5F1A, ATP5F1B, ATP5F1D, ATP5F1E, ATP5IF1, ATP5MC1, ATP5MC2, ATP5MC3, ATP5ME, ATP5MF, ATP5MG, ATP5MJ, ATP5MK, ATP5PF, ATP5PO, ATP6AP1, ATP6AP2, ATP6V0A1, ATP6V0B, ATP6V0D1, ATP6V0E2, ATP6V1A, ATP6V1B2, ATP6V1C1, ATP6V1D, ATP6V1E1, ATP6V1F, ATP6V1G2, ATP6V1H, ATP8A1, ATP9A, ATXN10, ATXN7L3, ATXN7L3B, AUP1, AURKAIP1, B2M, B4GAT1, BAALC, BAG6, BAIAP3, BASP1, BBLN, BCAP31, BEX1, BEX2, BEX3, BEX4, BEX5, BIN1, BLCAP, BLOC1S1, BMERB1, BNIP3, BSCL2, BSN, C12orf57, C1orf115, C1orf216, CA11, CABP1, CACYBP, CADM3, CALM1, CALM2, CALM3, CALR, CALY, CAMK2B, CAMK2N1, CAMKK2, CAMKV, CAMSAP2, CANX, CAP2, CAPNS1, CCDC85B, CCDC92, CCK, CCM2, CCT3, CCT7, CCT8, CD47, CD63, CD81, CD99L2, CDC42, CDC50A, CDIP1, CDIPT, CDK5R1, CDK5R2, CELSR2, CEND1, CFL1, CHCHD10, CHCHD2, CHD5, CHGA, CHGB, CHL1, CHN1, CHST1, CIRBP, CKB, CLCN4, CLDN11, CLDND1, CLIP3, CLPTM1, CLSTN1, CLSTN3, CLTA, CLTB, CLTC, CLU, CNBP, CNP, CNRIP1, CNTN1, CNTN2, COPA, COPRS, COPS9, COX4I1, COX5A, COX5B, COX6A1, COX6B1, COX6C, COX7A1, COX7A2, COX7A2L, COX7B, COX7C, COX8A, COXFA4, CPE, CPLX1, CPLX2, CPT1C, CREG2, CRIP2, CRMP1, CRYAB, CSDE1, CSNK1E, CSRNP3, CSRP1, CST3, CTSB, CTSD, CTSF, CTXN1, CUTA, CX3CL1, CXXC5, CYC1, CYCS, CYFIP2, CYRIA, DAZAP2, DBI, DCTN1, DCTN2, DDB1, DDX17, DDX24, DDX5, DDX6, DGCR2, DHCR24, DHFR, DHX30, DIRAS1, DIRAS2, DKK3, DMTN, DNAJA1, DNAJB2, DNAJC5, DNAJC6, DNER, DNM1, DNM1L, DOC2A, DPP6, DPP7, DPYSL2, DSTN, DYNC1H1, DYNLL1, DYNLL2, DYNLRB1, EDF1, EDIL3, EEF1A1, EEF1A2, EEF1B2, EEF1G, EEF2, EFHD1, EFR3A, EID1, EIF1, EIF1AX, EIF3K, EIF4A2, EIF4G2, EIF5, ELAVL2, ELAVL3, ELOB, ENC1, ENO1, ENO2, ENTPD6, EPB41L1, EPB41L3, EPHB6, ERI3, FAIM2, FAM131A, FAM168B, FAM171B, FAM217B, FAM219A, FASN, FAU, FBXL16, FBXO2, FBXO44, FBXW7, FEM1B, FEZ1, FHL1, FIS1, FKBP1A, FKBP2, FKBP8, FLOT1, FRRS1L, FSCN1, FTH1, FTL, FUS, FXYD6, FXYD7, G3BP2, GABARAP, GABARAPL1, GABARAPL2, GABBR1, GABRA1, GABRB2, GABRD, GABRG2, GADD45GIP1, GALNT9, GAP43, GAPDH, GAS7, GDA, GDI1, GDI2, GHITM, GLS, GLUL, GNAI2, GNAS, GNB1, GNB2, GNG3, GOLM1, GOT1, GOT2, GPC1, GPI, GPM6A, GPM6B, GPR162, GPR37L1, GPRASP1, GPRC5B, GPS1, GPS2, GPX1, GPX4, GRB2, GRIA2, GRINA, GRM3, GSN, GSTP1, GUCY1B1, GUK1, H1-10, H2AZ2, H3-3B, HACD3, HAGH, HCFC1R1, HFM1, HIGD1A, HINT1, HK1, HLA-A, HLF, HNRNPA1, HNRNPA2B1, HNRNPA3, HNRNPC, HNRNPDL, HNRNPK, HNRNPU, HNRNPUL2, HOPX, HPCA, HPCAL1, HPCAL4, HSBP1, HSP90AB1, HSP90B1, HSPA13, HSPA8, HSPA9, HSPE1, HSPH1, HTRA1, ID2, IDS, IGSF8, INA, INF2, INPP5F, IPCEF1, IQSEC1, ISCU, ITFG1, ITM2B, ITM2C, ITPK1, JPH4, JUND, KBTBD11, KCNAB2, KCNMB4, KCTD2, KIAA0513, KIAA1191, KIAA1549L, KIDINS220, KIF1A, KIF21A, KIF3A, KIF5C, KIFAP3, KIFC2, KLC1, KLHDC3, LAMP1, LAMP2, LAMTOR4, LANCL1, LDHA, LDHB, LGALS1, LGI3, LINGO1, LMO3, LMO4, LMTK1, LONRF2, LRIG1, LRPAP1, LUC7L, LY6E, LY6H, LYNX1, MACROH2A1, MADD, MAG, MAGED1, MAGED2, MAL, MAP1A, MAP1B, MAP1LC3A, MAP1LC3B, MAP2, MAP2K1, MAP7D1, MAPK1, MAPK8IP1, MAPK9, MAPRE2, MAPRE3, MARCHF6, MARCKS, MARCKSL1, MAST3, MATR3, MAZ, MBOAT7, MDH1, MDH2, MEF2C, MEF2D, METTL26, MGST3, MICOS10, MICOS13, MIF, MLF2, MLLT11, MOAP1, MORF4L1, MORF4L2, MRFAP1, MRFAP1L1, MRPL41, MRPS21, MRTFB, MT1E, MT1X, MT2A, MT3, MTCH1, MTPN, MYL12B, MYL6, MYL6B, MZT2A, MZT2B, NAA38, NACA, NAP1L1, NAP1L2, NAP1L3, NAP1L4, NAPA, NAPB, NAT14, NBL1, NCALD, NCAM1, NCDN, NCKAP1, NCKIPSD, NCOA7, NDFIP1, NDFIP2, NDRG1, NDRG3, NDRG4, NDUFA1, NDUFA10, NDUFA11, NDUFA13, NDUFA2, NDUFA3, NDUFA5, NDUFAB1, NDUFB1, NDUFB10, NDUFB11, NDUFB2, NDUFB4, NDUFB7, NDUFB8, NDUFB9, NDUFC1, NDUFC2, NDUFS2, NDUFS3, NDUFS5, NDUFS6, NDUFS7, NDUFV1, NECAB1, NEDD8, NEFL, NEFM, NELL2, NENF, NEUROD2, NFE2L1, NGEF, NICOL1, NISCH, NLRP1, NME1, NME1-NME2, NPDC1, NPTN, NPTX1, NPTXR, NRGN, NRN1, NRSN2, NSF, NSG2, NUAK1, NUCKS1, NUCLEOLIN, NUDC, NUDCD3, NUDT3, OAT, OAZ1, OCIAD1, OLFM1, OTUB1, P4HTM, PACS2, PACSIN1, PAFAH1B1, PAFAH1B2, PAK1, PAK3, PARK7, PCBP1, PCDHGA1, PCMT1, PCSK1N, PDE2A, PDP1, PDZD4, PEA15, PEBP1, PEG3, PFDN2, PFDN5, PFKP, PFN1, PFN2, PGK1, PGM2L1, PGRMC1, PHPT1, PHYHIP, PHYHIPL, PI4KA, PICALM, PIN1, PINK1, PIP4K2A, PIP4K2B, PITHD1, PJA2, PKM, PLD3, PLEKHB1, PLEKHB2, PLP1, PNKD, PNMA1, PNMA2, PNMA8A, PNMA8B, POLR2I, POLR2L, PPIA, PPP1CB, PPP1R1B, PPP2CA, PPP2CB, PPP2R1A, PPP3CA, PPP3CB, PPP3R1, PRDX1, PRDX2, PRDX5, PREPL, PREX1, PRKACB, PRKAR1A, PRKAR1B, PRKCZ, PRNP, PRPF19, PRXL2A, PSAP, PSIP1, PSMA7, PSMB1, PSMB4, PSMB5, PSMC3, PSMC5, PSMD3, PSMD4, PTGDS, PTGES3, PTK2B, PTMA, PTMS, PTN, PTOV1, PTP4A2, PTPA, PTPRN, PYGB, QDPR, RAB11A, RAB11B, RAB2A, RAB3A, RAB3C, RAB40B, RAB6A, RAB6B, RABAC1, RABL6, RAC1, RACK1, RAN, RANGAP1, RAP1GAP, RAPGEF5, RASD1, RBFOX2, RBX1, RCAN2, RDH11, REEP2, REEP5, RETREG2, REX1BD, RGS4, RHBDD2, RHEB, RHOA, RHOB, RIMS3, RNASEK, RNF11, RNF130, RNF187, RNPS1, ROGDI, ROMO1, RPH3A, RPL10, RPL10A, RPL11, RPL12, RPL13, RPL13A, RPL14, RPL15, RPL17-C18orf32, RPL18, RPL18A, RPL19, RPL21, RPL22, RPL23, RPL23A, RPL24, RPL26, RPL27A, RPL28, RPL29, RPL3, RPL30, RPL31, RPL32, RPL34, RPL35, RPL35A, RPL36, RPL36A, RPL37, RPL37A, RPL38, RPL4, RPL5, RPL6, RPL7, RPL7A, RPL8, RPL9, RPLP0, RPLP1, RPLP2, RPS10, RPS10-NUDT3, RPS11, RPS12, RPS13, RPS14, RPS15, RPS16, RPS17, RPS18, RPS19, RPS2, RPS20, RPS21, RPS23, RPS24, RPS25, RPS26, RPS27, RPS27A, RPS28, RPS3, RPS3A, RPS4X, RPS5, RPS6, RPS7, RPS8, RPS9, RPSA, RRAGA, RTL8C, RTN1, RTN3, RTN4, RUFY3, RUNDC3A, RUSC2, S100A13, S100A6, S100B, SAMD8, SAP18, SARAF, SCAMP5, SCAND1, SCARB2, SCD, SCD5, SCG3, SCG5, SCN1B, SCN2A, SCN2B, SCN3B, SCOC, SCRN1, SCYL1, SEC62, SELENOH, SELENOM, SELENOP, SELENOW, SEPTIN3, SEPTIN4, SEPTIN5, SEPTIN7, SEPTIN8, SERF2, SERINC1, SERINC3, SERPINE2, SERPINI1, SEZ6L2, SGTA, SH3BGRL3, SH3GL2, SH3GLB2, SIRPA, SIRT2, SKP1, SLC12A5, SLC17A7, SLC22A17, SLC25A3, SLC25A4, SLC25A6, SLC39A10, SLC6A1, SLC6A17, SLC6A7, SLC8A2, SLC9A6, SLCO5A1, SLIRP, SMAP2, SNAP25, SNAP91, SNCA, SNCB, SNCG, SNN, SNRNP70, SNRPD2, SNRPN, SNU13, SNX3, SOD1, SOD2, SORL1, SORT1, SPARCL1, SPCS1, SPIN1, SPINT2, SPOCK1, SPOCK2, SPP1, SPPL3, SPRYD3, SPTAN1, SQSTM1, SRCIN1, SRI, SRP14, SSU72, ST13, ST8SIA3, STARD7, STK25, STMN1, STMN2, STMN3, STMN4, STOML1, STUB1, STX1A, STX1B, STXBP1, SUB1, SUGP2, SULT4A1, SUMO2, SUMO3, SUN2, SV2A, SV2B, SYBU, SYN1, SYN2, SYNGR1, SYNGR3, SYNJ1, SYNPO, SYNPR, SYP, SYT1, SYT11, SYT13, SYT4, TAGLN3, TAX1BP1, TBCB, TBR1, TCEA2, TCEAL2, TCEAL4, TCF25, TERF2IP, TF, THRA, THY1, TIMP2, TLE5, TM2D3, TM9SF2, TMA7, TMBIM6, TMEM130, TMEM132A, TMEM151B, TMEM160, TMEM259, TMEM59, TMEM59L, TMEM9, TMSB10, TMSB4X, TMX4, TNK2, TOLLIP, TOMM20, TOMM7, TPD52, TPI1, TPM3, TPP1, TPPP, TPRG1L, TPT1, TRIM2, TRIM37, TRIR, TRMT112, TSC22D1, TSC22D4, TSPAN3, TSPAN7, TSPYL1, TSPYL2, TSPYL4, TTC9B, TTYH1, TUBA1A, TUBA1B, TUBA4A, TUBB, TUBB2A, TUBB2B, TUBB4A, TUBB4B, TUFM, TXN, UBA1, UBA52, UBB, UBC, UBE2L3, UBE2V2, UBL5, UBQLN2, UBXN6, UCHL1, UQCR10, UQCR11, UQCRB, UQCRC1, UQCRH, UQCRQ, UROS, USF2, USP11, USP22, VAMP2, VAPA, VCP, VDAC1, VDAC3, VPS28, VPS35, VPS4A, VSNL1, VSTM2L, VXN, WASF1, WASL, WBP2, WDR47, WDR82, XRCC6, YPEL3, YPEL5, YWHAB, YWHAE, YWHAG, YWHAH, YWHAQ, YWHAZ, ZBTB18, ZFAND5, ZFTRAF1, ZNF428, ZNF483

Column: media-7.xlsx-WM_Moderate_vs_Control-Gene_name
Genes (19): COX7A1, COXFA4, CSRP1, DHCR24, ERBIN, HLA-B, LANCL1, MT-CO1, MT-CO2, MT-ND6, NPTX1, PFKP, PNPLA6, QDPR, S100A6, SLC38A2, SLC44A1, SPP1, TSC22D3

Column: media-7.xlsx-WM_Moderate_vs_Severe-Gene_name
Genes (967): AARS1, ABCA2, ABCA3, ABHD12, ACADVL, ACOT7, ACSL3, ACTB, ACTG1, ACTR1A, ACTR2, ADAP1, ADCY1, ADD1, ADD2, ADGRB2, AGAP3, AK5, AKAP11, ALDOC, ALKBH5, AMPH, ANXA6, AP1M1, AP2A2, AP2M1, AP2S1, APBA2, APBB1, APLP1, APLP2, APMAP, APOD, APOE, APOL2, APP, AQP4, ARF1, ARF3, ARF5, ARHGDIA, ARHGDIG, ARHGEF7, ARHGEF9, ARL2, ARL6IP1, ARL6IP5, ARL8B, ARNT2, ARPP19, ASPNAT, ATF4, ATL1, ATP1A1, ATP1A3, ATP1B1, ATP2A2, ATP2B1, ATP2B2, ATP5F1A, ATP5F1B, ATP5F1D, ATP5F1E, ATP5IF1, ATP5MC1, ATP5MC2, ATP5MC3, ATP5ME, ATP5MF, ATP5MG, ATP5MJ, ATP5MK, ATP5PF, ATP5PO, ATP6AP1, ATP6AP2, ATP6V0A1, ATP6V0B, ATP6V0D1, ATP6V0E2, ATP6V1A, ATP6V1B2, ATP6V1C1, ATP6V1D, ATP6V1E1, ATP6V1F, ATP6V1G2, ATP6V1H, ATP8A1, ATP9A, ATXN10, ATXN7L3, ATXN7L3B, AUP1, AURKAIP1, B2M, B4GAT1, BAG6, BAIAP2, BAIAP3, BASP1, BBLN, BCAP31, BEX1, BEX2, BEX3, BEX4, BEX5, BIN1, BLCAP, BLOC1S1, BMERB1, BNIP3, BSCL2, BSN, C12orf57, C1orf115, C1orf216, CA11, CABP1, CACYBP, CADM3, CALM1, CALM2, CALM3, CALY, CAMK2B, CAMK2D, CAMK2G, CAMK2N1, CAMKK1, CAMKK2, CAMKV, CAMSAP2, CANX, CAP2, CAPNS1, CCDC85B, CCK, CCM2, CCT3, CCT7, CCT8, CD47, CD63, CD99L2, CDC37, CDC42, CDC50A, CDIP1, CDIPT, CDK5R1, CDK5R2, CELF4, CELSR2, CEND1, CFL1, CHCHD10, CHCHD2, CHD5, CHGA, CHGB, CHL1, CHN1, CHST1, CIRBP, CIT, CKB, CLCN4, CLDN11, CLDND1, CLIP3, CLSTN1, CLTA, CLTB, CLTC, CLU, CNBP, CNKSR2, CNP, CNRIP1, CNTN1, CNTN2, COPA, COPRS, COPS9, COX4I1, COX5A, COX5B, COX6A1, COX6B1, COX6C, COX7A1, COX7A2, COX7A2L, COX7B, COX7C, COX8A, COXFA4, CPE, CPLX1, CPLX2, CPT1C, CREG2, CRYAB, CSDE1, CSRP1, CTSB, CTSD, CTSF, CTXN1, CUTA, CX3CL1, CXXC5, CYC1, CYCS, CYFIP2, CYRIA, DAZAP2, DBI, DCTN1, DCTN2, DDX17, DDX24, DDX5, DDX6, DGCR2, DHCR24, DHFR, DHX30, DIRAS1, DIRAS2, DKK3, DMTN, DNAJA1, DNAJB2, DNAJC5, DNAJC6, DNER, DNM1, DNM1L, DOC2A, DPP7, DPYSL2, DSE, DSTN, DYNC1H1, DYNLL1, DYNLL2, DYNLRB1, EDF1, EDIL3, EEF1A1, EEF1A2, EEF1G, EEF2, EFHD1, EFR3A, EID1, EIF1, EIF1AX, EIF3K, EIF4A2, EIF4G2, ELAVL2, ELOB, ENC1, ENO1, ENO2, ENTPD6, EPB41L1, EPB41L3, EPHB6, FAIM2, FAM131A, FAM168B, FAM171B, FAM217B, FAM219A, FASN, FAU, FBXL16, FBXO2, FBXO44, FEM1B, FEZ1, FHL1, FIS1, FKBP1A, FKBP2, FKBP8, FLOT1, FRRS1L, FSCN1, FTH1, FUS, FXYD6, FXYD7, G3BP2, GABARAP, GABARAPL1, GABARAPL2, GABBR1, GABBR2, GABRA1, GABRB2, GABRD, GABRG2, GADD45GIP1, GAP43, GAPDH, GAS7, GDA, GDI1, GDI2, GHITM, GLS, GLUL, GNAO1, GNAS, GNB1, GNB2, GNG3, GOLM1, GOT1, GOT2, GPI, GPM6A, GPM6B, GPR162, GPRASP1, GPRC5B, GPS1, GPS2, GPX1, GPX4, GRB2, GRIA2, GRIA3, GRIN1, GRINA, GSN, GSTP1, GUCY1B1, GUK1, H1-10, H2AZ2, H3-3B, HABP4, HACD3, HAGH, HCFC1R1, HIGD1A, HINT1, HK1, HLA-A, HLF, HNRNPA1, HNRNPA2B1, HNRNPA3, HNRNPC, HNRNPDL, HNRNPK, HNRNPU, HNRNPUL2, HPCA, HPCAL1, HPCAL4, HSBP1, HSP90AB1, HSPA13, HSPA8, HSPA9, HSPE1, HSPH1, HTRA1, ID2, IDS, IGSF8, INA, INPP5F, IPCEF1, IQSEC1, IRS2, ISCU, ITFG1, ITM2B, ITPK1, JPH4, JUND, KBTBD11, KCNAB2, KCNC2, KCNJ3, KCNMB4, KCTD2, KHDRBS3, KIAA0513, KIAA1191, KIAA1549L, KIDINS220, KIF1A, KIF21A, KIF3A, KIF3C, KIF5C, KIFAP3, KIFC2, KLC1, KLHDC3, LAMP1, LAMP2, LAMTOR4, LANCL1, LARP1, LDHA, LDHB, LGALS1, LGI3, LINGO1, LMO3, LMO4, LMTK1, LONRF2, LRPAP1, LY6E, LY6H, LYNX1, MACROH2A1, MADD, MAG, MAGED1, MAGED2, MAL, MAP1A, MAP1B, MAP1LC3A, MAP1LC3B, MAP2, MAP2K1, MAP2K4, MAP7D1, MAPK1, MAPK8IP1, MAPK8IP2, MAPK9, MAPRE2, MAPRE3, MARCHF6, MARCKS, MARCKSL1, MAST3, MATR3, MBOAT7, MDH1, MDH2, METTL26, MGST3, MICOS10, MICOS13, MIF, MLF2, MLLT11, MOAP1, MORF4L1, MORF4L2, MRFAP1, MRFAP1L1, MRPL41, MRPS21, MT1E, MT1X, MT2A, MT3, MTCH1, MTPN, MYL12B, MYL6, MYL6B, MYO5A, MZT2A, MZT2B, NAA38, NACA, NAP1L2, NAP1L3, NAPA, NAPB, NAT14, NCALD, NCAM1, NCDN, NCKAP1, NCKIPSD, NCOA7, NDFIP1, NDFIP2, NDRG3, NDRG4, NDUFA1, NDUFA10, NDUFA11, NDUFA13, NDUFA2, NDUFA3, NDUFA5, NDUFAB1, NDUFB1, NDUFB10, NDUFB11, NDUFB2, NDUFB4, NDUFB7, NDUFB8, NDUFB9, NDUFC1, NDUFC2, NDUFS2, NDUFS3, NDUFS5, NDUFS6, NDUFS7, NDUFV1, NECAB1, NEDD8, NEFL, NEFM, NELL2, NENF, NEUROD2, NFE2L1, NGEF, NICOL1, NISCH, NLRP1, NME1, NME1-NME2, NPDC1, NPTN, NPTX1, NPTXR, NRGN, NRN1, NRSN2, NSF, NSG2, NUAK1, NUCKS1, NUCLEOLIN, NUDC, NUDCD3, NUDT3, NUDT4, OAT, OAZ1, OCIAD1, OLFM1, OPTN, OTUB1, P4HTM, PACSIN1, PAFAH1B1, PAFAH1B2, PAK1, PARK7, PCBP1, PCBP2, PCDHGA1, PCMT1, PCSK1N, PDE2A, PDP1, PDZD4, PEA15, PEBP1, PEG3, PEX5L, PFDN2, PFDN5, PFKP, PFN1, PFN2, PGK1, PGM2L1, PGRMC1, PHPT1, PHYHIP, PHYHIPL, PI4KA, PIK3R1, PIN1, PINK1, PIP4K2B, PITHD1, PJA2, PKM, PLD3, PLEKHB2, PLP1, PNKD, PNMA1, PNMA2, PNMA8A, PNMA8B, POLR2I, POLR2L, PPIA, PPP1CB, PPP2CA, PPP2R1A, PPP3CA, PPP3CB, PPP3R1, PRDX1, PRDX2, PRDX5, PREPL, PREX1, PRKACB, PRKAR1A, PRKAR1B, PRKCB, PRKCZ, PRNP, PRPF19, PRXL2A, PSAP, PSIP1, PSMA7, PSMB1, PSMB4, PSMB5, PSMC3, PSMC5, PSMD3, PSMD4, PTGDS, PTGES3, PTK2B, PTMA, PTMS, PTOV1, PTPRN, QDPR, RAB11A, RAB11B, RAB2A, RAB3A, RAB3C, RAB6A, RAB6B, RAB7A, RABAC1, RABL6, RAC1, RACK1, RAMP1, RAN, RANGAP1, RAP1GAP, RAPGEF5, RASD1, RBX1, RCAN2, RCN2, RDH11, REEP2, REEP5, RETREG2, REX1BD, RGS4, RHBDD2, RHOA, RHOB, RIMS3, RNASEK, RNF11, RNF130, RNF187, RNPS1, ROGDI, ROMO1, RPL10, RPL13, RPL13A, RPL14, RPL15, RPL17-C18orf32, RPL18, RPL19, RPL22, RPL23, RPL24, RPL26, RPL27A, RPL28, RPL29, RPL3, RPL31, RPL32, RPL34, RPL35, RPL35A, RPL36, RPL36A, RPL37A, RPL38, RPL4, RPL5, RPL6, RPL7, RPL7A, RPL8, RPL9, RPLP0, RPLP1, RPLP2, RPS11, RPS12, RPS14, RPS15, RPS17, RPS18, RPS20, RPS21, RPS23, RPS24, RPS26, RPS28, RPS3A, RPS4X, RPS6, RPS7, RPS8, RPS9, RPSA, RRAGA, RTL8C, RTN1, RTN3, RTN4, RUFY3, RUNDC3A, RUSC2, S100A6, S100B, SAP18, SARAF, SCAMP5, SCAND1, SCARB2, SCD, SCD5, SCG3, SCG5, SCN1B, SCN2A, SCN2B, SCN3B, SCOC, SCRN1, SCYL1, SEC62, SELENOH, SELENOM, SELENOP, SELENOW, SEPTIN3, SEPTIN5, SEPTIN7, SEPTIN8, SERF2, SERINC1, SERINC3, SERPINI1, SESN1, SEZ6L2, SH3BGRL3, SH3GL2, SH3GLB2, SIRPA, SKP1, SLC12A5, SLC17A7, SLC22A17, SLC25A3, SLC25A4, SLC25A6, SLC38A2, SLC44A1, SLC6A1, SLC6A17, SLC6A7, SLC8A2, SLC9A6, SLIRP, SMAP2, SNAP25, SNAP91, SNCA, SNCB, SNCG, SNN, SNRNP70, SNRPD2, SNRPN, SNU13, SNX3, SOD1, SORL1, SORT1, SPARCL1, SPCS1, SPIN1, SPINT2, SPOCK1, SPOCK2, SPP1, SPRYD3, SPTAN1, SQSTM1, SRI, SRP14, SSU72, ST13, ST8SIA3, STARD7, STK25, STMN1, STMN2, STMN3, STMN4, STOML1, STUB1, STX1A, STX1B, STXBP1, SUB1, SUGP2, SULT4A1, SUMO2, SUMO3, SUN2, SV2A, SV2B, SYBU, SYN1, SYN2, SYNGR1, SYNGR3, SYNJ1, SYNPO, SYNPR, SYP, SYT1, SYT11, SYT13, SYT4, TAGLN3, TAX1BP1, TBCB, TBR1, TCEA2, TCEAL2, TCEAL4, TCF25, TEF, TERF2IP, TF, THY1, TIMP2, TLE5, TM2D3, TM9SF2, TMA7, TMEM130, TMEM132A, TMEM151B, TMEM160, TMEM259, TMEM59, TMEM59L, TMEM9, TMOD2, TMSB10, TMSB4X, TMX4, TNK2, TOLLIP, TOMM20, TOMM7, TPD52, TPI1, TPM3, TPPP, TPRG1L, TPT1, TRIM2, TRIM37, TRIR, TRMT112, TSC22D1, TSC22D4, TSPAN3, TSPAN7, TSPYL1, TSPYL2, TSPYL4, TTC9B, TUBA1A, TUBA1B, TUBA4A, TUBB, TUBB2A, TUBB4A, TUBB4B, TUFM, TXN, UBA1, UBA52, UBB, UBC, UBE2V2, UBL5, UBQLN2, UBXN6, UCHL1, UQCR10, UQCR11, UQCRB, UQCRC1, UQCRH, UQCRQ, UROS, USF2, USP11, USP22, VAMP2, VAPA, VCP, VDAC1, VDAC3, VPS28, VPS35, VPS4A, VSNL1, VSTM2L, VXN, WASF1, WASL, WBP2, WDR47, WDR82, XRCC6, YPEL3, YPEL5, YWHAB, YWHAE, YWHAG, YWHAH, YWHAQ, YWHAZ, ZBTB18, ZFAND5, ZMAT3, ZNF428, ZNF483

Column: media-7.xlsx-WM_Severe_vs_Control-Gene_name
Genes (78): ADGRB3, AGBL4, ASH1L, ASIC2, ATXN1, AUTS2, BCAS3, CACNA1A, CACNA1C, CACNA2D3, CACNB2, CADM2, CLDN5, CNTNAP2, CPEB3, CSMD1, CTNNA2, DPP10, DSCAM, ERBB4, FGF14, FRMD4A, FRMD5, GFAP, HIPK2, IL1RAPL1, KAZN, KCNIP4, LARGE1, LRP1B, LRRC4C, LRRTM4, LSAMP, MACROD2, MAGI1, MAGI2, MKLN1, MT-ATP6, MT-ATP8, MT-CO1, MT-CO2, MT-CO3, MT-CYB, MT-ND1, MT-ND2, MT-ND3, MT-ND4, MT-ND4L, MT-ND5, MT-ND6, MTURN, N4BP2L2, NALF1, NAV3, NCAM2, NCOA1, NLGN1, NPAS3, NRG3, OPCML, PDE4D, PDZD2, PITPNC1, PLEKHA5, PRUNE2, PTPRG, RBFOX1, RORA, RYR2, SASH1, SMYD3, SNTG1, SORBS1, TENM2, TNRC6A, TNRC6B, WWOX, ZBTB20

Column: media-7.xlsx-WM_Severe_vs_Moderate-Gene_name
Genes (130): ABLIM1, ADCY2, ADGRB3, ADGRL3, AGAP1, AGBL4, ARHGAP26, ASH1L, ASIC2, ATXN1, AUTS2, BCAS3, CACNA1A, CACNA1C, CACNA2D3, CACNB2, CADM2, CAMK1D, CELF1, CLDN5, CLIP2, CNTNAP2, CPEB3, CSMD1, CTNNA2, DLG2, DLGAP1, DMD, DOCK4, DPP10, DSCAM, EIF4G3, ERBB4, ERC2, FAM107A, FGF14, FMN2, FOXP1, FRMD4A, FRMD5, GDF1, GFAP, GPHN, HIPK2, HLA-E, IFITM2, IFITM3, IGFBP7, IL1RAPL1, ITPKB, JMJD1C, KAZN, KCNIP4, LARGE1, LRP1B, LRRC4C, LRRTM4, LSAMP, MACF1, MACROD2, MAGI1, MAGI2, MAP4, MAP4K4, MBP, MGLL, MICAL3, MKLN1, MOBP, MT-ATP6, MT-ATP8, MT-CO1, MT-CO2, MT-CO3, MT-CYB, MT-ND1, MT-ND2, MT-ND3, MT-ND4, MT-ND4L, MT-ND5, MT-ND6, MTURN, N4BP2L2, NALF1, NAV3, NCAM2, NCOA1, NDRG2, NFIA, NLGN1, NPAS3, NRG3, NRXN3, NTM, PCDH9, PDE4D, PDZD2, PHACTR1, PITPNC1, PKP4, PLCB1, PLEKHA5, PPP2R2B, PRKCA, PRUNE2, PTPRD, PTPRG, RABGAP1L, RBFOX1, RGS7, RIMS2, ROBO2, RORA, RYR2, SASH1, SIK3, SLC1A2, SLC1A3, SLCO5A1, SMYD3, SNTG1, SORBS1, STXBP5L, TBC1D5, TENM2, TNRC6A, TNRC6B, WWOX, ZBTB20

Column: media-8.xlsx-Sheet1-Gene_name
Genes (508): A4GALT, ABCC9, ABI2, ABLIM2, ACTL6A, ACTN1, ACYP1, ADA2, ADAMTS1, ADCY1, ADGRB1, ADGRF5, AFF1, AGTRAP, AHCYL1, AJUBA, AKAP12, ALDH2, ALDOA, ALDOC, ALK, ALPK1, ALX4, AMIGO1, ANAPC16, ANPEP, AP1S2, APBB2, APOE, APOL1, APOLD1, AQP4, ARAP3, ARF4, ARHGAP17, ARHGAP27, ARHGAP6, ARHGEF10, ARHGEF19, ARL4C, ARPC5L, ARSD, ASPNAT, ATP1A2, ATP1B2, ATP2A3, ATP5F1B, ATP5MC3, ATP5MF-PTCD1, ATP6V1B2, B4GALT5, B4GALT6, B4GAT1, BBS9, BCAP29, BCL7C, BDH2, BEX2, BEX4, BGN, BMP4, BSG, BTG2, BTN3A2, C1orf115, CA11, CACNG2, CALCOCO2, CALY, CAMK1D, CAMTA1, CARD8, CASP1, CCDC68, CCL2, CCM2L, CCNL1, CCT6A, CD151, CD2AP, CD63, CD81, CDH23, CDV3, CERS2, CFHR1, CFI, CHCHD3, CHGB, CKB, CKMT1B, CLCN4, CLEC2L, CLIC5, CLN5, CLSTN3, CLU, CMTM6, CNIH4, CNKSR3, CNN1, CNNM1, COL6A3, CORO1B, COXFA4L2, CPE, CPED1, CPQ, CRABP2, CRACR2B, CSAG1, CSF1R, CSRP1, CST3, CTDSP1, CTNNA2, CTSD, CTSZ, CTXN1, CUX2, CXCL16, CXCL8, CYB561A3, CYFIP2, CYP20A1, DAD1, DBP, DDX3X, DDX60L, DECR1, DEFB1, DLGAP3, DNAJC1, DOC2B, DOCK1, DOK1, DPP10, DSTN, DYNLL1, EEF1A2, EFEMP1, EFNB1, EIF1AX, EIF3D, EIF3E, EIF3F, EIF3G, EIF4EBP1, EML4, ENDOD1, ENHO, ENO1, EPAS1, ERAP2, ERGIC1, EYA1, FAM107A, FAM111A, FAM124B, FAM199X, FAM3C, FBLN1, FBLN7, FCGR3A, FEM1B, FGFR1, FGFR1OP2, FGL2, FHL3, FHOD1, FILIP1, FLT4, FMO2, FMO3, FOXC1, FOXO1, FRMD3, FRMD8, G3BP1, GABARAPL1, GALNT10, GAP43, GARRE1, GBP3, GDI1, GFAP, GIMAP1-GIMAP5, GINM1, GJA1, GLIS2, GLRB, GLUL, GMFG, GNAI3, GNAS, GNB4, GPCPD1, GPIHBP1, GPM6A, GPM6B, GPR78, GPRASP3, GPRC5B, H3-3B, HBB, HBEGF, HCST, HERPUD1, HIF3A, HK1, HLA-A, HLA-DRB1, HLA-G, HMGB2, HMGN2, HNRNPH1, HP1BP3, HSPA1B, HSPA8, HSPB1, HSPG2, HTRA3, ID3, IFIH1, IFNAR1, IGF1R, IGLON5, IL27RA, INSR, IRAG1, ISG15, ITM2B, ITM2C, JPH2, KCNE3, KCNH3, KCNK6, KCNMA1, KCNQ5, KCNV1, KCTD10, KDELR1, KIAA1549L, KIF26A, KIFAP3, KIRREL1, KLF9, KRT10, LAMA3, LAMC3, LDB2, LDHA, LDLRAP1, LGALS3, LIMK2, LIN7B, LPL, LRCH1, LRP1, LRP10, LRP1B, LRP5, LRRC32, LRRFIP1, LRRN4CL, LRTM2, LSAMP, LUM, LYN, LZTS3, MAP2K1, MAST1, MEDAG, MFAP3, MGP, MLKL, MLPH, MMP2, MOB1A, MT2A, MT3, MTFP1, MXRA5, MYCBP, MYH10, MYO1E, NAGA, NAGS, NCALD, NCOA3, NDRG2, NDRG4, NDUFB11, NEUROD2, NIBAN2, NID2, NOP10, NOTCH3, NPNT, NPTN, NRG3, NTM, NTRK2, NUCB2, NUDT11, OAS1, OCIAD1, OGDHL, OOEP, OPRM1, PAM, PARP12, PCDH12, PCDH9, PCDHGA1, PCMT1, PCP4, PDIA4, PDLIM4, PECAM1, PELI1, PGAP4, PHF2, PIK3C2A, PITPNM1, PKD1, PLA2G4A, PLA2R1, PLAAT4, PLAT, PLAUR, PLCE1, PMAIP1, PNKD, PNMA2, PNP, POGLUT3, PPFIBP1, PPIP5K2, PPP1R3B, PPP1R3C, PPP3CB, PRDM6, PRDX4, PRKCE, PRKD3, PROSER2, PRRT2, PRSS23, PTEN, PTGDR, PTGDS, PTGS2, PTH1R, PTMS, PTPRC, QKI, RAB32, RAB6B, RAMP2, RAPGEF1, RASD1, RBM3, RBM47, RECK, RECQL, RELA, RGL2, RHOJ, RIMS3, ROCK1, RPL13, RPL22L1, RPL23, RPLP0, RPS17, RPS18, RPS27, RPS6KA3, RSU1, RTN4, RUNDC3B, SAMD9L, SAT1, SAV1, SCD5, SCG3, SELENBP1, SELENOF, SELENON, SEMA5A, SEPTIN10, SEPTIN3, SERPING1, SH2D3C, SH3TC1, SHANK3, SHB, SHC3, SHROOM4, SIN3B, SIVA1, SKI, SLC12A7, SLC13A4, SLC19A3, SLC1A2, SLC1A3, SLC25A24, SLC25A3, SLC25A6, SLC26A2, SLC2A4, SLC38A10, SLC44A2, SLFN12L, SLFN5, SMAD9, SMAP2, SMOC1, SNAP23, SNCB, SNED1, SNRNP25, SNU13, SNX18, SOCS2, SOCS3, SORBS2, SPARCL1, SPPL2A, SPTSSB, SRL, SRSF4, ST8SIA1, ST8SIA5, STAG1, STAG2, STEAP4, STK10, STK39, STOM, STX1A, SULF1, SV2A, SYNGR1, SYNGR2, SYT12, SYT3, TAGLN3, TAP1, TAX1BP3, TCEAL9, TCF12, TENT5A, TGFB1, TGFBR2, TGIF1, THSD1, TIE1, TLE1, TM2D3, TMBIM6, TMED5, TMEM14C, TMEM38B, TMEM50B, TMOD2, TPI1, TPRG1L, TPT1, TRABD2B, TRIM4, TRPM6, TSC22D3, TTC28, TTYH1, TUBA1B, TUSC3, TWIST1, TXNIP, TXNL1, TXNRD1, UBE2J1, UFD1, UNC119, VAMP8, VASN, VCAN, VEGFA, VGF, VSNL1, WDR86, WNT16, WSCD2, WWC2, WWTR1, YES1, ZBED1, ZBTB18, ZBTB46, ZEB1, ZFAND3, ZFYVE27, ZIC4, ZMAT3, ZNF366, ZNF385B

Column: media-9.xlsx-NA_level1_vs_level3-Gene_name
Genes (568): AAK1, ABI2, ACSL6, ACTB, ACTG1, ADD1, ADD3, ADGRG1, ADIRF, AGT, AHCYL1, AK5, AKAP11, ALDOC, AMPH, ANK2, ANKS1B, AP2B1, APBA2, APBB1, APOD, APOE, APP, AQP4, ARF1, ARHGDIG, ARHGEF7, ARL6IP1, ARL6IP5, ARL8B, ARNT2, ARPP21, ASIC2, ASPNAT, ATCAY, ATP1A1, ATP1A2, ATP1A3, ATP1B1, ATP1B2, ATP2A2, ATP2B1, ATP2B2, ATP5F1A, ATP5F1B, ATP5F1D, ATP5F1E, ATP5IF1, ATP5MC3, ATP5ME, ATP5MF, ATP5MG, ATP5MJ, ATP5MK, ATP5PF, ATP6V0A1, ATP6V0B, ATP6V1B2, ATP6V1F, ATP9A, ATXN7L3B, BAIAP2, BAIAP3, BASP1, BEX1, BEX3, BEX4, BIN1, BLCAP, BSG, C1orf115, CABP1, CACNA1A, CACNA2D1, CACNG8, CADM2, CALM1, CALM3, CALY, CAMK2B, CAMK2D, CAMKK2, CAP2, CCDC85B, CCK, CD74, CDC50A, CDIP1, CDK5R2, CELF2, CELF4, CEND1, CFL1, CHCHD10, CHCHD2, CHD5, CHN1, CKB, CLASP2, CLIP3, CLSTN1, CLSTN3, CLTC, CLU, CNP, CNTNAP2, COL5A3, COPS9, COX4I1, COX6C, COX7A2, COX7C, COX8A, COXFA4, CPE, CREG2, CSRP1, CTIF, CTNNA2, CTSB, CTXN1, CX3CR1, CXXC5, DCLK1, DDX24, DDX5, DGKZ, DIRAS2, DKK3, DLG2, DLGAP1, DNAJB2, DNAJC5, DNAJC6, DNM1, DOCK3, DPP6, DST, DUSP1, DYNLL1, DYNLL2, EEF1A1, EEF1A2, EFHD1, EIF4A2, EIF4G2, EIF4G3, ELAVL3, ELAVL4, ELOB, ENC1, ENO1, ENO2, ENSA, EVL, EXOSC7, F3, FAIM2, FAM131A, FAM171B, FBXL16, FBXW7, FEZ1, FGF12, FGFR3, FKBP1A, FN1, FOS, FOXP1, FRRS1L, FTH1, FTL, FXYD6, G3BP2, GABARAPL1, GABBR2, GABRA1, GABRB2, GABRB3, GABRG2, GAD2, GALNT17, GAP43, GAS7, GDF1, GFAP, GHITM, GJA1, GLS, GLUD1, GLUL, GNAO1, GNAQ, GNAS, GOT1, GPC1, GPI, GPM6A, GPM6B, GPR37L1, GPRC5B, GPX4, GRIA3, GRIN1, GRIN2A, GRM3, GSN, GUCY1B1, H3-3B, HFM1, HINT1, HLA-B, HLA-DPA1, HLA-DRB1, HNRNPA2B1, HNRNPDL, HNRNPK, HNRNPU, HOPX, HSPA8, HSPB1, ID2, IDS, IGFBP5, IL1RAPL1, INA, INPP5F, IQCJ-SCHIP1, IRS2, ITFG1, ITPK1, JUN, JUNB, JUND, KAZN, KCND3, KCNJ10, KCNMA1, KCNQ5, KIAA1549L, KIF1B, KIF3A, KIF5A, KIF5C, KLF2, KLHDC3, LDB2, LDHA, LGALS1, LGI3, LIMCH1, LINGO1, LMO3, LMO4, LONRF2, LPAR1, LRIG1, LRP1, LRP1B, LRRC7, LRRTM4, MACF1, MAGI2, MAL, MAP1A, MAP1B, MAP4, MAP7D1, MAPK10, MAPRE2, MAPRE3, MAPT, MARCHF6, MAST3, MATR3, MBOAT7, MBP, MDH1, MEF2D, MIF, MLC1, MLLT11, MRFAP1, MT-ATP6, MT-CO2, MT-CO3, MT-CYB, MT-ND1, MT-ND3, MT-ND4, MT-ND5, MT1E, MT2A, MT3, MTPN, MYL6, MZT2B, NAA38, NALF1, NAP1L2, NAP1L3, NAPA, NAPB, NAT14, NCALD, NCAM1, NCAM2, NCDN, NCKAP1, NDFIP2, NDRG1, NDRG2, NDUFA1, NDUFA13, NDUFB1, NDUFB2, NDUFB4, NDUFB8, NDUFC2, NDUFS5, NECAB1, NEFL, NEFM, NEGR1, NELL2, NEUROD2, NGEF, NICOL1, NPAS3, NPTN, NPTX1, NPTXR, NRCAM, NRGN, NRN1, NRSN2, NRXN1, NRXN3, NSG2, NTM, NTRK2, NUAK1, NUCKS1, OAZ1, OCIAD1, OLFM1, PAFAH1B2, PAK1, PCBP1, PCDH7, PCDH9, PCDHGA1, PCSK1N, PDE4D, PDP1, PEBP1, PEG3, PEX5L, PFDN5, PFN2, PGRMC1, PHACTR1, PHLDB1, PHYHIP, PHYHIPL, PIK3R1, PJA2, PKM, PLCB1, PLEKHB2, PLK2, PLP1, PLPP3, PNMA2, PNMA8A, PNMA8B, PPFIA2, PPIA, PPP1CB, PPP1R14A, PPP2CB, PPP2R2B, PPP3CA, PPP3R1, PRDX2, PRDX5, PREPL, PRKACB, PRKAR1A, PRKAR1B, PRKCA, PRKCB, PRKCE, PRNP, PRRT2, PSAP, PSD2, PSMA7, PTGDS, PTK2B, PTMA, PTN, PTPRS, QKI, RAB2A, RAB6B, RABAC1, RAC1, RANGAP1, RAP1GAP, RBFOX1, RBFOX3, RCAN2, REEP5, RERE, RGS4, RGS7, RHBDD2, RNF220, ROBO2, RPL13, RPL13A, RPL17-C18orf32, RPL21, RPL26, RPL27A, RPL3, RPL31, RPL34, RPL35, RPL35A, RPL36, RPL37, RPL37A, RPL7A, RPLP1, RPLP2, RPS10, RPS12, RPS14, RPS15, RPS18, RPS19, RPS20, RPS23, RPS27, RPS27A, RPS28, RPS8, RPS9, RTN1, RTN4, RUFY3, RUNDC3A, RUSC2, S100A6, SCD, SCG3, SCN2A, SCN3B, SCN8A, SEC62, SEPTIN3, SEPTIN5, SEPTIN7, SEZ6L2, SFXN5, SIK3, SIRPA, SKP1, SLC12A5, SLC17A7, SLC1A2, SLC1A3, SLC22A17, SLC24A2, SLC26A2, SLC2A3, SLC38A2, SLC6A17, SLC8A1, SLCO5A1, SNAP25, SNAP91, SNCA, SNTA1, SNX22, SOD1, SOD2, SORBS1, SORL1, SOX2, SOX9, SPARCL1, SPOCK1, SPTBN1, SPTBN4, SQSTM1, SRPK2, ST8SIA3, STMN1, STMN2, STMN3, STMN4, STX1A, STXBP1, SUB1, SULT4A1, SUN2, SV2A, SV2B, SYN1, SYN2, SYNE1, SYNPO, SYP, SYT1, SYT4, SYT7, TAGLN3, TCF4, TENM2, TERF2IP, TF, THRB, TIMP2, TMBIM6, TMEM130, TMSB10, TMSB4X, TNR, TOMM20, TOMM7, TPT1, TSC22D1, TSPYL1, TSPYL2, TSPYL4, TTYH1, TUBA1B, TUBB2A, TUBB4B, TXNIP, UBE2M, UBL5, UCHL1, UQCR10, UQCR11, UQCRC1, UQCRH, UQCRQ, VAMP2, VGF, VIM, VSNL1, WBP2, WDR82, WFS1, YPEL3, YWHAE, YWHAG, YWHAH, YWHAQ, YWHAZ, ZBTB18, ZFAND5, ZNF483, ZNRF3

Column: media-9.xlsx-Moderate_level1_vs_level3-Unnamed_3
Genes (71): AAMDC, AQP1, ARL6IP1, ATP1B1, ATP6V1A, ATP6V1B2, BASP1, BMERB1, CALM2, CALM3, CFL1, COX6C, COX7C, COXFA4, CPE, CTSD, DDIT4, DSTN, DYNC1H1, FXYD6, GABARAPL1, GAP43, GLS, GLUL, GNAS, HFM1, HNRNPK, HSP90AA1, IDS, KLC1, MAPK9, MBP, MDH1, MLLT11, MOAP1, MT-ATP6, MT-CO2, MT-ND2, NDUFB1, NEFL, OLFM1, PCLO, PI4KA, PJA2, PPIA, PTMA, RPL15, RTN1, RTN4, SCN1B, SERPINI1, SKP1, SLC1A2, SLC25A4, SNAP25, SNCA, SNRPN, SPARCL1, STMN1, STMN2, SV2B, SYT1, TMEM130, TSC22D1, TSPAN7, TUBB2A, UBB, UCHL1, VSNL1, YWHAB, YWHAG
